Paper: PMC8650400
Gene lists read by software from the paper's tables and supplementary files (Rummagene). Names were converted to human gene symbols, whatever the organism studied; row order is not kept.

Column: 12885_2021_9026_MOESM1_ESM.docx-2-Immunohistochemistry_factors
Caption: on cut-off points calculated according to the surv_cutpoint function of the survminer R package [**1**]  Additional file 1 : Table 1. Baseline clinicopathological characteristics of eligible patients (N = 57). Table 2. Treatment data of the study population (N = 57). Table 3. Paired scores of immunohistochemistry markers for epithelial and sarcomatous components analyzed by the Wilcoxon signed-rank test. Table 4. Crude and adjusted Hazards Ratios for Carcinosarcoma progression-free survival (PFS) estimated by univariate analysis and multivariate analysis. Table 5. Crude and adjusted Hazards Ratios for Carcinosarcoma overall survival (OS) estimated by univariate analysis and multivariate analysis. Figure 1. Boxplots representing the distributions of the values of markers. Figure 2. Representative pictures of lymphocyte infiltration in uterine carcinosarcoma showing immunohistochemical staining of high CD3 +, CD4 +, CD8 +, FOXP3 +, PD-1 +, PD-L1 + and PD-L2 +. Original magnification: ×400 (×40 objective)
Genes (5): CD274, CD4, CD8A, FOXP3, PDCD1LG2
